Paper: PMC10739866
Source: Rummagene, which extracts columns of genes from supplementary tables. Genes are given as human symbols even where the study used another organism, and not in the table's order.

Column: 41398_2023_Article_2702.nxml--Gene
Caption: ASD, is the third child of a Lebanese family from a first-cousin marriage (Fig. **1**)  Prioritized candidate variants in family F2Polyphen2GABRB2HDAC9TAS1R2WNK1UBLCP1
Genes (5): GABRB2, HDAC9, TAS1R2, UBLCP1, WNK1
